Paper: PMC10980727
Gene lists read by software from the paper's tables and supplementary files (Rummagene). Names were converted to human gene symbols, whatever the organism studied; row order is not kept.

Column: 41598_2024_Article_58092.nxml-Table_2-Genes; 41598_2024_58092_MOESM1_ESM.docx-1-Genes; 41598_2024_58092_MOESM1_ESM.docx-2-Genes
Genes (24): CYP3A5, CYP1A2, CACNA1S, DPYD, SLC19A1, KCNJ11, KCNH2, CYP3A4, ALOX5, CYP4F2, CYP2C8, NAT2, CYP2C19, PTGS2, CYP2D6, ACE, CYP2E1, SULT1A1, CYP2J2, SLCO1B1, ABCG2, ADH1C, CYP2A6, RYR2
